Paper: PMC4393352
Gene lists read by software from the paper's tables and supplementary files (Rummagene). Names were converted to human gene symbols, whatever the organism studied; row order is not kept.

Column: NIHMS645459-supplement-1.pdf-44-Symbol
Caption: important target for NSCLC, we generated a 116-gene lung cancer EZH2 co-expression gene signature (**SI Table 1**)
Genes (19): PRPF31 TPM1 TIMM10 PIN1 TRMT61A TNFRSF12A ATP6V0E1 MED18 EGFR XRCC3 FNTB SPSB3 ZNF576 MOK SCAND1 EIF2S1 AP1M2 DDX19A YKT6
